Paper: PMC8613205
Gene lists read by software from the paper's tables and supplementary files (Rummagene). Names were converted to human gene symbols, whatever the organism studied; row order is not kept.

Column: 41467_2021_27164_MOESM11_ESM.xlsx-SD8-Unnamed_2
Caption: Dataset 8
Genes (58): RNASE3, S100A12, PAPPA, PECAM1, VEGFD, CCL20, IL6, PTX3, IL6R, PLAUR, IL27, REN, CCL2, TF, CXCL6, TNFRSF1A, ADM, GDF15, CX3CL1, SPON1, MMP7, SELE, TEK, MB, TNFRSF10B, CSF1, RETN, HAVCR1, HGF, TNFSF10, MMP3, GAL, TNFSF14, TNFSF11, EGF, MMP12, SELPLG, MPO, TNFRSF1B, TNFRSF11B, CTSD, KLK11, IL16, AGRP, KLK6, FABP4, FAS, IL18, CXCL1, ESM1, CHI3L1, CXCL16, CD40LG, SIRT2, KITLG, MMP10, CCL3, IL1RN

Column: 41467_2021_27164_MOESM7_ESM.xlsx-SD4-Unnamed_5
Caption: lower correlation coefficients between effect estimates (Fig. 3) than previously reported5, with values of 0.**4**  Dataset 4
Genes (59): KLK6, IL18, FABP4, HAVCR1, REN, KITLG, CCL3, TNFRSF11B, PTX3, IL27, S100A12, CCL20, PAPPA, IL16, MMP12, ADM, TNFSF10, MMP10, MMP7, TNFRSF10B, TNFSF14, PECAM1, TNFRSF1A, VEGFD, TNFRSF1B, IL1RN, CXCL1, CTSD, MMP3, RNASE3, KLK11, GAL, FAS, ESM1, TF, LEP, CSF1, TNFSF11, SIRT2, EGF, CD40LG, CX3CL1, RETN, GDF15, TEK, IL6R, MPO, HGF, IL6, CXCL16, CXCL6, CCL2, SELE, MB, SELPLG, PLAUR, AGRP, CHI3L1, SPON1
